Paper: PMC5652708
Source: Rummagene, which extracts columns of genes from supplementary tables. Genes are given as human symbols even where the study used another organism, and not in the table's order.

Column: oncotarget-08-76318.nxml--Unnamed_0; oncotarget-08-76318.nxml--Gene
Caption: = 84, the adjusted odds ratio for recurrence was 2.044 (95% confidence interval [CI], 1.**3**)  Methylation status of individual genes and associations with disease-free survival using Cox proportional hazards model in 100 patients with N0 lymph-node statusNPFFR1NPFFR2HCRTR1HCRTR2NPY1RNPY2RNPY4RNPY5R
Genes (8): HCRTR1 HCRTR2 NPFFR1 NPFFR2 NPY1R NPY2R NPY4R NPY5R
